Paper: PMC6906587
Source: Rummagene, which extracts columns of genes from supplementary tables. Genes are given as human symbols even where the study used another organism, and not in the table's order.

Column: fendo-10-00840.nxml--Unnamed_8
Caption: six genes whose expression showed a significant difference: MMP9, MMP2, MMP26, MMP11, SMAD4, RUNX2 (**Table 3**)  Differential expression of significant validated mRNAs (comparison obese T2D– vs. obese T2D+ groups, adjusted p-value <0.05) filtered by differently expressed miRNA from Table 2Gene symbolMMP9MMP2MMP26MMP11SMAD4RUNX2
Genes (6): IL11, MMP11, BMF, NOX4, MAPK14, FOXM1

Column: fendo-10-00840.nxml--NGS
Genes (6): MMP26, RUNX2, SMAD4, MMP9, MMP11, MMP2

Column: Table_3.docx-0-NGS
Caption: whose expression showed a significant difference: MMP9, MMP2, MMP26, MMP11, SMAD4, RUNX2 (Table 3, **Table S3**)  Differential expression mRNAs (comparison MHO vs. MAO, adjusted p-value <0.05) filtered by dysregulated miRNA from Table 2  Click here for additional data file
Genes (31): MMP9, MC1R, SMAD6, TNFRSF10B, TNFAIP8, CCR8, PPARD, RUNX2, KIT, MNDA, RAC2, TLR4, NCKAP1L, EVI2B, MMP11, MMP26, MMP3, GNA15, MMP2, MAP3K4, SMAD4, FBXL13, LCP1, SPP1, TUBB2A, ITGAM, SLCO2B1, IL6, EVI2A, PPARA, ITGB2
